Paper: PMC10423307
Gene lists read by software from the paper's tables and supplementary files (Rummagene). Names were converted to human gene symbols, whatever the organism studied; row order is not kept.

Column: v319.xml-Table_1-Gene
Genes (8): AP1S3, CARD14, IL1RN, IL36RN, MPO, SERPINA1, SERPINA3, TNIP1

Column: v319.xml-Table_1-Protein
Genes (5): AP1S3, CARD14, MPO, SERPINA1, SERPINA3
